Paper: PMC11282412
Source: Rummagene, which extracts columns of genes from supplementary tables. Genes are given as human symbols even where the study used another organism, and not in the table's order.

Column: main.nxml-Table_1-K-methyltransferases
Genes (27): ASH1L, EHMT2, EZH1, KDM4B, KDM4D, KDM5C, KDM5D, KMT2A, KMT2C, KMT5A, KMT5B, KMT5C, MECOM, NSD1, NSD2, NSD3, PRDM16, PRDM9, SETD1A, SETD1B, SETD2, SETD7, SETDB1, SMYD2, SMYD3, SUV39H1, SUV39H2

Column: main.nxml-Table_1-Aliases
Genes (20): KDM2B, KDM3A, KDM3B, KDM4A, KDM4C, KDM5A, KDM5B, KDM6B, KDM8, KMT2A, KMT2C, KMT5A, MECOM, NSD1, PHF8, SETD2, SETD7, SMYD2, SMYD3, SUV39H1

Column: main.nxml-Table_1-K-demethylases
Genes (16): KDM1A, KDM2A, KDM2B, KDM3A, KDM3B, KDM4A, KDM4B, KDM4C, KDM4D, KDM5A, KDM5B, KDM5C, KDM6A, KDM6B, KDM8, PHF8

Column: main.nxml-Table_1-Aliases_1
Genes (9): KDM1A, KDM2A, KDM4A, KDM4B, KDM4D, KDM5B, KDM5C, KDM6A, PHF8
